Source: Rummagene, which extracts columns of genes from supplementary tables. Genes are given as human symbols even where the study used another organism, and not in the table's order.

Genes (1125): BDH2, TRAF1, CAMK2D, ADGRL2, SLC47A1, MGLL, PIK3R1, ADRB2, ASAP1, TMEM191B, LRRC17, CSPG4, NEDD1, TNR, LRRC20, PIK3AP1, MAB21L1, RNF40, SIPA1L1, ACOT12, MED16, ANAPC5, ATG16L1, ATP6V0A4, NAV1, PIM3, ZNF396, SMARCC2, HTR7, CLIC3, RUMY3, SH2D7, HFM1, TCF7L2, RASA3, POTEH, LAIR1, RNF135, THY1, CCR7, SYNC, HS3ST2, CDIN1, INSIG1, STK4, ANO5, CISD2, ARMH3, UBXN10, SRC, OSM, ZNF791, RFC3, SF3B4, ST6GALNAC3, DRAM1, TBC1D30, HLA-C, HHLA2, EMB, ADORA2A, SLC4A8, RAB11FIP1, RHBDD2, DHRS4L2, ANKRD33B, RABGAP1L, GLIS1, ALOX5AP, TMEM74, USP17L20, SMIM29, HCAR3, EXOC3L4, CNR2, SNN, VAPA, RETN, DHX33, NUB1, CHST6, CHCHD6, DUX4, PAPOLG, RFK, GABRA4, KLF13, SLC39A8, CFLAR, S100A8, LRRC66, BET1, FBRSL1, PSMD14, MFSD6L, LMO3, OPRM1, DCAF4L2, RAG2, CYP2S1, BOLA3, SEC22A, CDYL2, RUSC2, PNOC, HCRTR2, FHAD1, CDK6, LDHC, ATP6V1C1, NR5A2, ALCAM, NBPF1, ARHGEF6, MISP, RASSF7, GALNT2, PPFIBP2, ANAPC4, MACROH2A1, KCNJ12, SKIL, ERRFI1, HLCS, GALC, ZFP36L1, SLC51A, ERVFRD-1, BAK1, KLF7, JARID2, DDX47, PURB, R3HDM4, ZNF292, RPL21, TMEM8B, GPM6A, SNX29, PDCD1LG2, CYP11B1, CIMAP2, HLA-A, ADAM9, FGL2, GYG1, KIF14, EVL, BACH2, CDH9, FAM25A, RTN1, PRR16, UBE2K, KCNAB2, C1orf56, MRPS18A, PRKCD, ANKRD11, CCDC181, FASN, HIVEP3, ASGR1, OR11H2, RPS6KC1, EGR1, PLXNA1, ZNF850, FOXN2, PAX7, TAPBP, AMY2A, CCDC192, CDC42SE2, SPTSSA, PLD3, PVALEF, CYRIA, HGD, TMEM216, RNF144B, NGF, FAM9C, ITPRIPL2, GRHL3, DHX15, FCER2, SIK1, KCNMA1, TSEN2, MALT1, GLRA3, LRRC32, CDA, ZC3H11B, LYPD3, DEPDC7, GNG2, PPM1N, GLG1, POTEA, COLEC12, GJC2, ZNF716, PRRC2A, VANGL1, ZC3H18, ULK1, C1QTNF1, BCL2A1, CCT8L2, F13A1, RASSF2, OR4C46, SLF1, ZNF517, ECE1, POLA2, POLI, ACP3, ATP8B2, CDKAL1, WASHC2C, RNF130, PDK4, GSTP1, LY75, AICDA, TOLLIP, NTMT1, EVI5, ZBTB33, COPG1, CEACAM16, NBPF12, FAM78A, FSBP, HSPA5, ALPK1, MCTP1, KIF5C, PTGES, USP40, SPMIP3, PPT1, UPB1, GPR143, OSGIN2, ARL8B, HBE1, CCL20, OR8B8, TIPARP, PDE4B, CCNY, ZNF792, TMEM131L, FGF6, TBL1X, RPP21, SPATA31A7, PRUNE2, PPCDC, PARP11, PWP2, ZBTB38, WDR45B, JAK1, ADAMTS17, KIAA0513, TAGAP, LGI1, GPR62, ITIH1, ZDHHC2, ST3GAL5, RABAC1, RLN3, MED18, SYF2, OGDH, STMN2, MAST4, TECTA, MYH15, PTPN1, LIPN, FGF18, DPEP2NB, SELL, HYCC2, INPP5A, KCNJ15, SIK3, IRF8, CKB, RAB3C, PTP4A2, PROS1, ACTR3, POU4F1, FOXD4L5, ANKRD55, GFI1B, ARHGAP12, DAGLB, SLC24A2, MACROH2A2, TMEM45A, GYS1, FRMD7, THNSL2, RELT, IL19, VPS37C, TMED10, CYB5R1, YBEY, PHYHIP, SHB, HCN2, PTBP2, SLC28A3, ZNF250, KCNK1, CUX1, SIRPB1, FFAR2, MTUS1, IL17REL, SYNJ2, LYZ, ZSWIM4, SPATA33, SYBU, RP1, ABRA, PRSS23, KIFAP3, BMP3, CPNE2, ALDH2, TLE3, ZNF219, RABL6, PKNOX1, TMEM150B, SLFN11, USP17L30, PARP14, STMP1, PHF20, KCNJ10, ROCK1, TMEM134, KYNU, ASPRV1, MYADM, CCDC54, CTPS1, ANK1, KNDC1, UBTD2, CBLB, SLC24A4, DAP, BRF2, NREP, SLC27A1, GCNT2, IPMK, IP6K2, SNED1, CYP26B1, CYBA, TGFA, PLA2G2D, CYCS, TIFA, REPIN1, THBS1, GUCY2D, OTC, NTM, ARRDC2, HIVEP1, NFE2L3, ITM2B, SLCO3A1, SHISAL1, F11R, SRGAP2B, TMEM170B, OR4A47, SETBP1, CREB5, USP17L25, USP17L29, RAD51B, LOXHD1, GRK3, MILR1, LTC4S, STS, SUSD2, SLC6A6, SSH1, FCRL5, SLC1A2, CACUL1, CASP7, XRCC3, H3Y1, PLCB4, DSCC1, CRYBA1, CXCR4, FYCO1, ADAM8, SLC19A2, AIM2, INHBA, OR4F29, TRMT5, GPAT3, AP3S2, CCDC88C, TET3, CD83, IL1RN, FAM107B, CCDC12, ANXA11, USP17L19, RALGAPA2, RABGEF1, SHISAL2A, BTC, PNKD, NCOR2, LMNA, SERPINA1, ARC, KALRN, SYNGR2, SLC15A4, ATP6V1E2, MTFR2, RARA, BCL11A, ABCG1, SAMSN1, SMG9, NFKBIZ, TYR, ARHGEF18, FAM187B, INPP4B, RMI2, TOM1L2, OTUD1, TNFAIP3, ST14, ZDHHC18, POTEG, KCNC2, LRP5, HMOX2, ITPR1, MAFB, WBP1L, SH3RF1, IYD, SLC25A25, CEBPA, CELA2A, ACAP2, KIF4B, EPHA3, POTEM, SLC44A5, CYP27C1, SYNPO2, NINJ1, CD80, ANKRD36C, PFKP, SUB1, CRY2, CCNQ, FAM241A, IRX1, H1-3, POTEB3, FMNL3, LY6H, RS1, GBP1, TLR8, PPP1R2, TRIM64C, MAP3K8, TSC22D2, SLC25A37, RBMS3, KLHL29, RREB1, NUDT19, EED, SPN, CATSPERB, IL1R2, RUNX1, HES1, ZNG1B, DBX1, SEC24D, KLHL38, LTBP2, FSTL5, CLIC4, PLB1, C11orf58, TMEM161B, MLLT10, MS4A5, SIRAL2, SLC9A1, CDV3, KCNJ18, MPP7, MBNL1, GBP4, CYP1B1, SP100, NDUFAF6, RPL22L1, SEMA4B, TMEM120A, KCNJ2, WLS, DEDD2, RNASET2, SVEP1, KCNS2, GIMAP5, TNFAIP8, TRIM49B, GPRIN1, BNIP3L, DGCR6, R3HCC1, RXRA, SLC7A7, SLC35F3, CSNK1D, ARAP1, IDO2, ALDH1L1, CMTM6, CHIT1, KLHDC9, SH3RF2, TIAL1, RUFY3, SMG1, JPH3, CRACDL, ZNF41, ARID5B, OSTF1, RAB40AL, C5orf63, MARCKS, SLC5A3, FBXO32, TRIM55, KMT2C, FXYD5, FAM90A1, DNM3, VRK1, C1QTNF9, SLC26A11, CAPG, HMSD, ATP4B, APBB1IP, FNBP1, ADGRL3, DCUN1D4, PDK1, SPINT2, CRK, ZBTB17, ERMP1, FOS, ZDHHC7, IL27, DPEP1, SHC3, NOS1, HCAR2, SQSTM1, CD300LD, CD55, APOBEC3G, BASP1, PTAFR, LILRB2, MTCH2, USP36, DNAJC5, FNDC3B, PIK3R5, HAUS5, CSMD3, MSANTD1, ZNF648, MAP3K7CL, PDPR, SLC6A15, OR8D2, UCP2, ATP10D, SNAI1, SLC4A1, ADGRE5, GPR31, ACBD6, KLF2, SPATA13, DTNBP1, TMBIM4, CCDC88A, CDH26, COL18A1, MYO1A, CUEDC1, GATA4, COBL, ZFHX3, FJX1, B4GALT2, LCP1, CNIH3, TP53BP2, SATB1, TICAM1, RAD23B, RBM20, ATP6V0D2, INSM1, B4GALT5, FMOD, CASP8, CD69, KCNA2, ART3, SPECC1, ANAPC10, TTF2, LYRM1, RBM47, CUBN, KIAA1217, ANXA1, FRG2B, EYA1, NDUFS5, PKD2L1, RSU1, TOR3A, MAP1LC3B, PLXNA2, VWA1, PDE1C, FAM9B, ZNF217, GPR137B, TMEM184B, CYYR1, TRPA1, TFPI, ALG10, RASGEF1B, IGSF21, ANKRD36, EPS8L3, MACIR, ABR, KREMEN1, MAP2, ASF1B, SLC8A1, ZKSCAN4, OR4F17, PSD3, POPDC2, GAS2L3, C11orf42, CYTL1, RALGPS2, SCARB1, IQGAP2, ERGIC1, RTL5, RGCC, TTC39A, AMZ1, PSMA6, MRNIP, DMXL2, GJB3, TPPP3, ESD, ADGRE3, C14orf132, BCL2L14, CRIM1, MANBAL, AMPD3, SPDYE2, MPV17L, KCNE4, ABL2, PTPRJ, FAM86B2, C10orf105, ANXA10, SV2C, CBFA2T3, USE1, COTL1, AP1S2, SLC12A6, TRIB1, ATP2B1, ATP6V1G1, CD274, PHYKPL, TRNP1, TNFSF8, CTSH, CAMKK2, CDC42SE1, PLAC9, TNIP1, CACNA2D1, IFFO2, FAM156B, DNAJC3, SACK1C, TM4SF1, ANTXR2, P2RX4, SERPINI2, RNGTT, SSX2IP, RPS9, WNT8A, RABGGTA, CX3CR1, CCL4L2, PLEKHG3, CTH, MPZL1, ACOX3, SORCS1, PTPN12, LOC102723475, MGAT1, ATG16L2, ANK2, FPR2, ROR2, RIN2, PRKCE, NCAM2, LRRC36, FAM25G, BTN3A2, ASAP2, NFIX, DPYSL2, PRMT2IP, IL2RA, ATP1B3, EIF1B, ARFGAP1, POMT2, PLPP3, STEAP4, DENR, UVRAG, IRF1, CIB1, NPAS1, BPNT2, CMIP, SUFU, COLGALT1, ELK3, PNRC1, PPP1R17, HHLA1, EHD3, CEACAM8, ZNF438, MEF2D, MKNK2, MED4, ACOT9, NACC2, OR4M2, FAM20C, RAPGEF4, RAB10, CWH43, TYROBP, PHOX2A, RAPGEF1, GPR141, TMEM178A, OR11H12, TNF, BNC1, USP17L17, IQCJ, MPHOSPH6, SETX, SPIDR, BATF3, TGFB3, CDK5R1, ANKRD33, PLA1A, FCHSD2, EPB41L3, NABP1, DHX57, SLC38A1, TVP23A, TSPAN2, DNMT3A, ACSF3, MIDEAS, C12orf43, FANK1, SIRPB2, MVB12B, SYT17, ARPC4, MED13L, KLF6, ALG10B, B3GNT3, SNX27, ADO, BID, LIMD1, MBOAT4, GTF2I, HCN1, MMP2, CST6, CCL8, QSOX1, USP17L13, SPTBN4, TKT, PCBD1, OPRK1, NFKBID, IL1A, NXF1, NBN, CLINT1, GNG11, SH2B2, TLX3, CALHM2, UBE3A, SMAD3, ATP1A4, CPNE4, VAMP4, RGMA, OR2B11, TMPRSS13, ALX1, KSR1, SERINC2, SDC3, CORO7, ETV7, KCNAB1, TTC34, LEKR1, CD36, SNTB1, MAEL, PWWP2B, ADTRP, SEMA4A, PRSS8, CTNNB1, INO80D, EPHX3, MSH4, CIMIP2B, ZNF331, BNC2, SLC43A2, RNF19B, C16orf95, ZDHHC19, SPINK2, GSK3B, PTPN6, ETV6, TFEC, PDAP1, USP17L15, OR52B4, ATF7, ENPP2, A4GALT, TM9SF3, SHLD1, CD72, ZNF704, PNPLA4, MICU1, ADAMTS2, ADPRH, NEURL1B, APOBEC3A, OSBPL9, FAT4, RAP2B, GSE1, HMGB1, ADPRS, FBXO16, GPR132, SH3PXD2B, CFAP92, PPP1R16B, CCL3, CNTNAP3, RAB5IF, NTSR1, CAPZB, CXCL12, MRC1, EIF4H, SNRNP48, GPAM, MAB21L2, TATDN2, FOXK2, APOD, COX4I1, IKZF1, NIFK, GATD3, EHD1, PGPEP1L, SCARF1, TIAM2, TXN2, TSPAN7, ADCY7, PDE4D, ETV3L, NDRG1, CAPN13, USP43, PREP, MAP4K4, SCG2, NRP2, PPARG, TGFBR3, DEFB136, GLI3, CYTH4, MYO16, TACC2, SKIC8, QPRT, ACTL7B, RGL4, FRAS1, IKZF3, PLXDC2, RMP64, APOL3, HSPA1A, USP9X, DHRS7B, N4BP1, SBK3, PLXNC1, KCTD16, FGF3, CRISPLD2, PIK3CD, TSGA10, RALB, FGF5, OR11H1, DGKB, CDC42EP4, DCN, GCKR, FLRT3, USP6NL, OR4M1, GPRIN2, AFF3, INPP4A, HLA-DOA, TSPYL1, ADCY1, AVPR1A, NARS2, ZNF391, PAG1, POLR1A, CYP1A1, PDLIM5, DAZL, ARF1, LYZL2, CYBB, NTNG2, RIN3, NUAK1, TRPS1, DEFB115, CCND2, MED11, PECAM1, DHRS12, TSSK1B, PELO, GPR68, HOXB4, SEMA3D, XCR1, NAA20, PXDN, CPPED1, CDK14, TPTE, AGPAT3, PUS10, PHF14, PRXL2B, R3HDM2, MAB21L3, ADGRL4, PLEKHG4B, UPK3A, ADAM19, FCN1, KCNJ1, LRRC2, KCNG4, GSAP, APP, PPP1R1C, SLC9A7, JADE2, CD9, PLXND1, ABHD2, IL1B, TOM1, PTGER4, PCDHGB3, VPS54, GZMM, PRELID3B, LDLRAD3, FIGNL1, DHX34, RHBDF2, RARB, TMEM91, IL6, C16orf54, WDR11, RPS24, ELAPOR1, SLC25A24, LIMK2, CARTPT, CITED2, IL20, PPP1R35, NBEA, SOCS3, BLTP3B, MARK2, BACH1, NECAP1, CYP7B1, CBS, LYST, ZNF595, CSF3R, DHRS9, NLRP3, LRP1B, CCDC69, SLC25A45, DPYSL3, VPS53, TNFRSF6B, KBTBD12, FLT1, SMPD3
Column: 41375_2024_2511_MOESM2_ESM.csv--Nearest_Ensembl

Genes (1134): RNF40, LOC102723475, ADAMTS17, MTFR2, NARS2, TYROBP, RAD23B, PHOX2A, PDAP1, RFC3, DTNBP1, CACNA2D1, F13A1, POLR2J2, COL18A1, CDKAL1, FAM90A1, LRP1B, CIMIP2B, TLR8, SLC25A37, TTF2, OR2B11, SPINT2, ZNF792, TP53BP2, IRF1, FSBP, EIF1B, RAB5IF, INPP4A, CDK5R1, AICDA, PDPR, ANXA11, FIGNL1, GRHL3, CYRIA, ASGR1, CFAP92, MED13L, TM9SF3, R3HCC1, GPAT3, NTNG2, ATP6V1G1, CD72, EVI5, GBP4, EPHX3, MPV17L, COPG1, KCNAB1, VPS53, GPRIN2, RETN, C5orf63, PSMA6, BNIP3L, CD9, HFM1, GCNT2, UVRAG, POMT2, SMIM29, USP17L13, SAMSN1, SPATA31A7, DHX57, FRMD7, AP3S2, MAP1LC3B, KYNU, FOS, SLC28A3, VPS54, INHBA, MAP2, ST6GALNAC3, RNF135, CST6, SHB, BLTP3B, OR52B4, PLXNA1, SMG1, SLC25A25, ALX1, IL2RA, F11R, USP17L15, TRIM49B, GLG1, ELAPOR1, RPP21, POPDC2, STK4, SETBP1, FAM90A10, FLT1, CLINT1, SPTSSA, MBNL1, PCBD1, FGF18, MARCKS, PHYKPL, FAM107B, LRRC36, GLIS1, CPNE2, CDC42EP4, LIMD1, TFEC, LTBP2, PRMT2IP, N4BP1, TRMT5, IL20, HOXB4, RARB, ARC, EGR1, NBN, R3HDM2, CYP26B1, BASP1, MMP2, CYBA, SYT17, NUB1, FSTL5, SRGAP2B, RUFY3, SNED1, C16orf95, SCARF1, HS3ST2, SPMIP3, RASSF2, PLD3, COTL1, ADRB2, RPS24, KLHDC9, MRC1, S100A8, NTSR1, CRISPLD2, PLPP3, APOL3, C11orf42, CCNY, RGL4, ADCY1, SRC, NECAP1, MTCH2, CSF3R, PTPRJ, HBE1, RXRA, NBEA, PKNOX1, KIFAP3, OGDH, SLCO3A1, MTUS1, MRNIP, RMP64, KLF7, RAPGEF1, FASN, NUDT19, SLC4A1, RPS9, STMN2, MS4A5, SPIDR, GUCY2D, ALDH1L1, TRPS1, KSR1, GRK3, SLC19A2, KCNJ1, TSGA10, PRRC2A, IL19, FGL2, ARL8B, ATP6V0D2, CYP2S1, CXCL12, EXOC3L4, CRYBA1, OSBPL9, COLGALT1, ITPR1, TIAM2, XCR1, CDC42SE1, CASP8, ATG16L1, PLAC9, MBOAT4, LYST, TPTE, RLN3, SLC6A6, MVB12B, PTGER4, TNFRSF6B, RELT, TSPAN7, COX4I1, OR4C46, MSANTD1, RPS6KC1, B3GNT3, OR11H2, MAP3K7CL, PPFIBP2, DHX15, CDK14, SHISAL1, TET3, FAM25G, WBP1L, IL1RN, GSK3B, RABL6, KLF13, EIF4H, CCDC12, PDLIM5, ANKRD33, PLB1, SPDYE2, PHYHIP, SLF1, GJB3, ARMH3, OSTF1, TMEM170B, CPNE4, GPR137B, SCG2, CYB5R1, CNIH3, MISP, EPB41L3, PDCD1LG2, KIAA1217, CYP7B1, LIPN, AMY2A, TOR3A, TNIP1, KIAA0513, GATA4, TNFAIP8, RABAC1, RHBDD2, HYCC2, SLC1A2, GPR143, TOLLIP, APOBEC3A, VAPA, PLCB4, TGFBR3, HLA-C, LMO3, NLRP3, ABRA, SIRPB2, OR8D2, DHRS12, NABP1, RFK, C1QTNF1, TGFB3, SLC4A8, CCDC88A, CUBN, ARPC4, PGPEP1L, ANKRD11, TSC22D2, SCARB1, JADE2, TMEM45A, XRCC3, SKIC8, DEDD2, SUB1, BRF2, NDUFS5, KIF14, KCNMA1, TGFA, ARHGEF18, ATP6V0A4, THY1, SLC25A24, EMB, ATP4B, LRRC20, CDK6, MIDEAS, TMEM91, BTC, FCER2, SLC47A1, ANAPC10, TMEM161B, MED16, SETX, SYNPO2, USP17L29, BTN3A2, ZC3H18, CYP27C1, SIK3, RBM47, IPMK, MACROH2A1, CCL8, ANKRD36C, RTL5, DEPDC7, PPM1N, MARK2, PTGES, ACBD6, PAPOLG, DPYSL2, ETV3L, PNKD, LYZ, LRP5, MEF2D, CLIC3, SLC44A5, RFLNA, PLXDC2, SEC24D, ACTL7B, CD36, C11orf58, PIK3R5, CIB1, CYTH4, ARFGAP1, GLI3, CCNQ, PDE4B, MPP7, TMEM74, SH3RF2, PDE4D, TAGAP, C12orf43, DHRS7B, PLXND1, RAB11FIP1, TMBIM4, LDHC, STMP1, CFLAR, SLC35F3, KCNJ2, MCTP1, GPR141, IQGAP2, SUFU, ACOX3, R3HDM4, ANK2, HAUS5, LY6H, NRP2, ALPK1, CCND2, ALDH2, CTH, FBXO32, KIF5C, FOXN2, CASP7, GALNT2, ASPRV1, TLX3, CBLB, GPR62, ARF1, SPINK2, PPT1, FRAS1, GYS1, PRSS8, MALT1, RS1, ALG10, NGF, RAG2, HHLA1, ZFP36L1, LRRC2, C14orf132, KLF6, MKNK2, RP1, RABGAP1L, UPB1, PLA1A, OTC, FAM78A, TIFA, MED18, GPR132, RPL22L1, PHF20, ADAM9, IFFO2, PPP1R1C, CBFA2T3, POLI, SIRAL2, LY75, KCNA2, RNGTT, TSSK1B, TACC2, TPPP3, NINJ1, PREP, GJC2, DUX4, CEACAM16, VANGL1, JARID2, NAV1, FAM9B, DPEP1, EHD1, BMP3, AMPD3, SDC3, SH3RF1, DMXL2, MACROH2A2, KCNJ12, ALOX5AP, VWA1, RSU1, CBS, ATP6V1E2, SLC9A1, CUX1, PDK1, NPAS1, LDLRAD3, ANKRD55, TBL1X, IL1B, POLA2, BAGE, SNTB1, MACIR, OR4A47, WASHC2C, CHST6, SLC6A15, PCDHGB3, ATP8B2, COBL, PSD3, RAP2B, HGD, CDYL2, ZBTB33, ZNF219, ACOT9, FLRT3, RASSF7, OSM, POTEM, PTPN6, PIK3AP1, OPRK1, ABCG1, BACH2, UPK3A, USE1, SERINC2, ANAPC5, GATD3, IL1A, CELA2A, PURB, ZBTB17, TMEM8B, KLHL38, AP1S2, RAD51B, PTPN1, WNT8A, MPHOSPH6, PDE1C, PPP1R35, HCAR3, SLC27A1, MYADM, CREB5, HES1, NACC2, VRK1, NTMT1, NFKBIZ, ITM2B, LRRC17, ANTXR2, KLHL29, ZNF396, SIRPB1, SMAD3, FAM86B2, LYRM1, SNRNP48, ZNG1B, ATP1A4, CCL20, HMGB1, ARID5B, TM4SF1, TIPARP, HCN2, SNAI1, PARP14, CMTM6, FXYD5, AFF3, CRACDL, PWP2, LGI1, ACSF3, TYR, HMSD, BCL2L14, CD300LD, SLC15A4, TTC34, ZNF391, CNTNAP3, PSMD14, FGF3, ZNF716, IRF8, SEMA4A, SERPINA1, OR4F29, B4GALT2, FHAD1, TCF7L2, AVPR1A, OPRM1, RMI2, GAS2L3, TMEM184B, CLIC4, ZDHHC7, DBX1, PUS10, NBPF1, ROCK1, ABL2, USP17L19, ITPRIPL2, DDX47, CDH9, MLLT10, USP43, MAB21L1, DSCC1, WLS, RAB10, ZNF41, DAP, FBRSL1, KCNG4, CIMAP2, APBB1IP, ASF1B, SOCS3, NREP, MSH4, CDC42SE2, FBXO16, ATP2B1, TMEM134, ZNF331, TRNP1, PLXNC1, PTP4A2, FCN1, IKZF3, FAM25A, PFKP, RTN1, ADGRL3, IL17REL, PNRC1, CDIN1, SUSD2, C1orf56, PKD2L1, CPPED1, PPARG, DHX34, TRIM64C, ZNF517, FGF5, GIMAP5, FJX1, DPEP2NB, YBEY, ZNF595, ZSWIM4, FPR2, CUEDC1, KCNJ18, CORO7, MGAT1, IDO2, H3Y1, NTM, BATF3, CITED2, SHLD1, INPP5A, SKIL, MED4, FAM20C, TNF, CYP1B1, ALG10B, MAEL, SYNC, PRKCD, PLEKHG4B, CCL4L2, CRY2, BDH2, RNASET2, SYNJ2, RREB1, FAM156B, CSNK1D, SBK3, SELL, SYF2, GTF2I, SQSTM1, TMPRSS13, CAPN13, PRR16, KBTBD12, OR4F17, DEFB109B, ST3GAL5, PNPLA4, PRELID3B, EYA1, SLC24A4, NCAM2, BCL2A1, CTPS1, TMEM120A, ZBTB38, ZNF704, UBE2K, RGMA, TXN2, TAPBP, TLE3, CCL4L1, SMPD3, GSAP, TSPYL1, SEMA3D, SH2B2, PLXNA2, HHLA2, SP100, CWH43, PRKCE, BOLA3, CYBB, EPHA3, GPRIN1, ACP3, ADAM8, DCAF4L2, MILR1, FOXK2, BNC2, ZNF791, TNFAIP3, MAB21L2, PRUNE2, NFIX, ZKSCAN4, ERMP1, TOM1L2, CNR2, CYP1A1, HIVEP1, CCDC54, ATP6V1C1, CYYR1, SNX27, USP36, SSH1, MANBAL, REPIN1, SATB1, OR11H1, SLC43A2, CCDC69, CRIM1, ASAP2, SHC3, PARP11, APOBEC3G, MYO1A, RPL21, GNG2, STEAP4, TMEM178A, RNF144B, CD83, MAB21L3, IP6K2, ZNF217, INSIG1, QSOX1, SLC12A6, ATG16L2, ANXA10, INSM1, DRAM1, IL1R2, OR11H12, KREMEN1, PECAM1, STS, CYTL1, ZNF438, ADGRE5, DGKB, SMG9, DCUN1D4, ACTR3, CEACAM8, PWWP2B, ABR, SEC22A, CAPG, FAT4, ETV6, RHBDF2, POTEG, CACUL1, KCNAB2, COLEC12, ST14, ADAM19, ZC3H11B, FAM187B, SMARCC2, GALC, TMEM191B, ADPRH, HSPA1A, SOD2, KCNS2, ADPRS, PVALEF, SLFN11, ADCY7, ANKRD33B, DNM3, NFKBID, SLC9A7, ATP10D, OSGIN2, KMT2C, RABGGTA, CYCS, NIFK, EPS8L3, SSX2IP, CEBPA, HLCS, FCRL5, SERPINI2, PIM3, PIK3R1, SLC5A3, TRIM55, IL27, MYO16, ASAP1, CATSPERB, PPP1R2, TVP23A, SPATA13, FAM241A, ABHD2, AGPAT3, RALGPS2, NR5A2, CARTPT, APOBEC3A_B, RASGEF1B, GZMM, ARRDC2, PPP1R17, PLEKHG3, KLF2, POTEA, MAFB, OR4M1, RBM20, NDRG1, ADGRE3, KCNE4, MPZL1, ARHGEF6, ANAPC4, CAMKK2, TSEN2, SNN, ETV7, USP40, INO80D, C1QTNF9, NDUFAF6, CCR7, ANO5, A4GALT, JPH3, H1-3, PPP1R16B, KCNC2, GPR68, PIK3CD, GLRA3, IRX1, DPYSL3, USP17L30, B4GALT5, KCNJ10, CXCR4, IL6, IYD, TOM1, TRPA1, CD80, LMNA, SLC25A45, PAX7, ZDHHC2, NEURL1B, DNAJC5, USP9X, LILRB2, DHX33, FMNL3, ESD, DAZL, OR4M2, NUAK1, TNFSF8, FOXD4L5, DEFB115, ECE1, ANK1, CSMD3, CCT8L2, CD274, RAPGEF4, LYPD3, SLC51A, GNG11, MED11, UBE3A, RUNX1, SF3B4, ADORA2A, C16orf54, ADTRP, ACOT12, PTBP2, APP, LOXHD1, KNDC1, CD69, TNR, CHIT1, FYCO1, SHISAL2A, DEFB136, SEMA4B, CTNNB1, FMOD, CMIP, ADGRL2, DAGLB, DNAJC3, SYBU, FRG2B, FFAR2, POU4F1, DGCR6, PTAFR, JAK1, MICU1, MGLL, BNC1, PAK6, HLA-A, OTUD1, VAMP4, RALGAPA2, KCNJ15, CTSH, HCRTR2, NXF1, CX3CR1, ATP1B3, TSPAN2, ACAP2, FANK1, TMEM150B, ZDHHC18, UBTD2, GFI1B, CAPZB, ANKRD36, DNMT3A, SV2C, NFE2L3, IKZF1, UCP2, RUMY3, LTC4S, FCHSD2, PDK4, TIAL1, GPR31, RBMS3, ZNF648, FGF6, ITIH1, WDR45B, PPCDC, BCL11A, GYG1, FAM9C, PRXL2B, CSPG4, LCP1, LRRC66, ERRFI1, USP17L20, MFSD6L, SIK1, MAP4K4, SH3PXD2B, ERVFRD-1, AMZ1, RALB, SPECC1, CHCHD6, SLC39A8, USP17L25, CD55, POTEB3, ROR2, TTC39A, ELK3, RABGEF1, MRPS18A, NOS1, CKB, EED, NAA20, USP6NL, CYP11B1, DHRS9, SH2D7, ERGIC1, RUSC2, PAG1, PXDN, OR8B8, BAK1, TATDN2, HLA-DOA, DENR, GCKR, RAB40AL, AIM2, GPM6A, TKT, LIMK2, CRK, QPRT, ART3, ARHGAP12, BET1, SYNGR2, PLA2G2D, SPTBN4, ZFHX3, ZDHHC19, RAB3C, LYZL2, LRRC32, ZNF250, THNSL2, ARAP1, RNF130, RNF19B, NBPF12, HCAR2, ADO, HSPA5, PELO, SORCS1, ALCAM, ZNF292, P2RX4, SLC26A11, HMOX2, HTR7, INPP4B, GABRA4, ZNF850, GSE1, CALHM2, GPAM, LEKR1, SNX29, VPS37C, SPATA33, USP17L17, ANXA1, NEDD1, CCL3, SLC24A2, MAP3K8, TMEM216, RARA, CDA, TRIB1, POLR1A, BID, LAIR1, FNBP1, DCN, POTEH, ADAMTS2, NBPF8, GBP1, KCNK1, SPN, RIN3, THBS1, PRSS23, SVEP1, BPNT2, TECTA, NCOR2, TMEM131L, PNOC, ATF7, RGCC, HCN1, GSTP1, TICAM1, KALRN, UBXN10, TFPI, SLC7A7, HIVEP3, FNDC3B, IQCJ, CDH26, TRAF1, APOD, CISD2, CCDC88C, TBC1D30, EHD3, PROS1, C10orf105, CCDC181, ULK1, RIN2, EVL, DHRS4L2, MYH15, CDV3, SLC8A1, SLC38A1, IGSF21, ADGRL4, PTPN12, KCTD16, ENPP2, MAST4, SACK1C, TMED10, CCDC192, SIPA1L1, RASA3, CAMK2D, KIF4B, WDR11, PHF14
Column: 41375_2024_2511_MOESM2_ESM.csv--Gene_Name

Genes (1545): PIK3AP1, SESN1, RASAL1, APBB2, CRISPLD1, CASP9, STX3, SMYD3, JDP2, TNRC18, FYB1, SOST, TSC22D1, FECH, SMIM20, CLCN7, ARSG, BATF3, PCBP3, CD47, AFF3, SLC16A13, GRN, CD7, S100A12, ACP5, DUSP4, THBS1, POLI, ZFP36L2, LDB1, ZMYND8, NRP2, INPP5A, CD109, PSD3, ARL17B, TRIM2, BCOR, CDC42EP2, AGAP4, MEI1, PLXDC2, MARCO, HINT1, USP13, CLINT1, MPV17L, HNF1B, PHYKPL, IDO2, PTP4A2, EFHC2, GPR107, MFNG, CAMK2D, CHAMP1, TWF2, NEK6, GPR6, PTPN1, GPIHBP1, SLCO3A1, PREX1, SLC1A2, DOCK2, VAPB, JMJD1C, ERCC1, PNOC, PRCP, CXCL5, STK35, RNF152, CA8, TGM3, MYO16, PRDM8, GNA12, RMI2, SH3GL1, EIF3C, FCHSD2, CASS4, TMED8, GOSR1, SPIDR, TLE3, TAGAP, TMEM176B, PTPRJ, SLC25A12, CACNA2D2, MRAS, INSIG1, BMPR1B, LRRC31, SCRN1, REX1BD, MPHOSPH6, PALD1, SLC16A11, IQCJ, SORL1, DUSP14, IL19, NFXL1, HLA-DRA, NGLY1, STPG4, MICB, TRAF3IP2, IRAK3, COL18A1, UBB, SLCO4A1, ASAH1, SDF2L1, NTMT1, ODR4, PLIN2, FNDC9, CRYBA1, RELT, ZC3H11B, PRDM7, RTN1, NCF2, SPON2, N4BP2, LGALS3, TFAM, DCLRE1A, CYP4F3, KCNAB2, CAST, SPIN1, ERO1B, FRMD3, MAP1S, CD83, PLCG1, ZMIZ2, TNFRSF11A, FAM107B, ROR2, SVEP1, MIEF1, GNPNAT1, CSF1R, TNFRSF6B, FCAMR, ABHD17A, TANK, TOM1L2, CALHM6, CCL20, GALE, TLR4, TCF12, BMP1, PLEK, SERPINI2, KCMF1, GADD45G, RPS6KA3, TRIM55, PIM3, P4HA1, CHLSN, HDAC4, EIF1B, PDLIM5, DNAH8, TNIK, STK32B, ZNF365, RAP2B, POLE4, ANKRD33B, DPM3, LRRC36, BLTP1, GABARAPL2, ZC3H12C, CCDC69, CEBPA, MCOLN2, MCM5, ZP3, FGGY, NMNAT2, MICU1, STAG2, ZNF441, H2BC12L, ICAM2, SLC37A1, IL12A, HEXD, ZKSCAN5, EIF4G3, FGFRL1, SYF2, RPL35A, CDH19, ATP1B3, NXT1, ARHGAP10, ANPEP, CUEDC1, CLEC4E, NCF4, UBE2J1, KCNAB1, CDC42EP3, MOGS, PCMTD1, BCAT1, RAPGEF2, GALNT2, PLEKHF2, MDGA2, RIN2, RCC2, TBL1XR1, TBXAS1, EEIG2, TIPIN, CLEC19A, KIT, RASGEF1B, DRC9, RGS20, MIER2, AUH, CACUL1, TAOK3, OLFM4, KIR2DS4, FGF7, OSBPL1A, KCTD9, R3HDM2, SLC6A7, ACP3, HGFAC, DENND3, CCDC88C, CD226, GPD2, IGSF21, PPARG, PPP1R17, CFLAR, IQGAP3, PLB1, CLEC3B, RB1CC1, PLEKHM2, MEAK7, FRMD7, LEPROTL1, STAB1, CLEC7A, CDK14, MAP2K1, OR52N2, HLA-A, CYYR1, IL20, PLXNC1, SERP1, MRM1, ASB2, PRKAR1A, GLRX2, RASA3, NTPCR, CNR2, NFIA, PIWIL4, PPID, GRPR, ZNF706, GCNT1, GFRA2, TNFSF18, TTC39A, BET1, OR6S1, ULK2, CA12, ZNF540, DHRS9, S100A2, IL18, AOAH, MAP4K4, IGF1, TASP1, STEAP4, CD163, LYN, SYT17, SCG2, POPDC2, MICAL2, NARS2, PRKCE, ZMIZ1, SDC2, NT5DC3, SSUH2, CLDN9, CTSZ, FAH, EPM2AIP1, GALNTL5, S1PR3, VCAN, AMMECR1L, SEMA4D, IL1R2, RPS14, SELP, PPIF, OGA, HPS3, ADTRP, FAM168A, WDFY4, ATXN1, LMO2, UIMC1, TCF7L2, SRSF5, CCL2, RASGEF1C, THBD, MLH1, P2RY6, ARL13B, FLT1, NT5DC4, RPAP3, HAVCR2, ARL1, SH3RF1, SPMIP2, FAM50B, SNX10, IRF2BPL, CAMP, MINPP1, HDAC9, CLMB, SLN, EZH2, IL22, ITGA4, CYTIP, EIF4H, KLF13, ZNF609, CLIC6, XBP1, NOTCH1, NAIP, LPL, HHLA2, ZC3H4, LCA5, TMSB4X, AP1S2, IL1R1, GALNT11, DRAM1, ITGA1, IGSF8, ATL2, TG, GSS, PPP2R5C, SLC7A11, YWHAE, C16orf95, IKZF1, COL23A1, DNMT1, PCDHGC5, DBNDD1, RAPGEF4, CCL1, S1PR4, XRCC5, RGL1, TSPAN15, CERS4, MMP17, EHD1, DDC, CERT1, PDK1, LCN12, FAM193A, WNT1, MSH6, ABCC4, TMEM131, SEMA4F, SIGIRR, TFF3, ZNF414, TMOD3, NPLOC4, DEFB136, NTSR1, RAB38, CFAP91, IL22RA2, CXCL10, CRISPLD2, CLEC4D, TPM4, XRCC1, TMEM150B, SFTPD, TSHB, ZNF664, CPAMD8, TPPP3, MAFB, ITGB7, GNGT2, SSTR4, MPP7, ADPRH, RAB33A, CWH43, SYT8, RAP1B, BTNL8, USP6NL, CDC123, IKBKE, EIF3J, STK32C, SNX29, AFF1, MEOX1, DUSP12, SLC9A9, RXRA, EXT1, FAM184A, LIMD1, ZFAND3, SNAPC2, ZKSCAN4, LIPN, PDC, MGAT5, GPR157, METAP1D, CCDC30, KCNJ9, EMP1, SCIN, SLC16A7, CDC7, SLC22A7, MYO1A, SLC9A4, NCOA2, GAS7, LMNA, SCNN1A, RAB7A, MARCHF8, APOA1, MTURN, CIC, MGST1, FGF6, EBF1, YIPF1, PNMA1, SNX32, PFKFB3, TMEM131L, RNASE1, CREB5, IL37, SPTBN5, VPS37C, CD36, ADGRD1, PGA3, NR6A1, SFXN5, NDUFB3, CYP27C1, CXCL17, FOXQ1, TGFBI, MGST2, RAB37, MBP, ZNF154, PLCXD2, CTSD, ATP6V1G1, OSBPL9, ST18, MAN2A2, PLPP3, SCGN, TANC2, IRF5, ITPRID2, ABRACL, SPINT3, TIPE3, ZNF354A, TTC3, RHBDD2, HIC1, ZNRF1, SMAD7, OAT, HTR1F, ZNF687, KLF7, TNFSF4, CXCL3, ABO, SERTAD1, CALR, DGCR6, FZD1, PTEN, ZCCHC14, MTIF3, LYVE1, PDE8B, LTV1, DYM, ARHGAP29, GBP2, CST9, LCLAT1, CRACR2B, OSGIN2, CDK6, GFI1, CST3, STX7, SYMPK, CARS1, NUTM2A, SPRY1, CCL5, GPR141, LPAR1, MXI1, MMP10, ELMO1, DCDC2, CHPF2, PPP2R2A, POU6F1, PIGR, TRAF3, DENND5A, IL12RB2, CLEC6A, TMEM120A, ADCY9, ECT2, RAB7B, ARID5B, SLCO2B1, TNPO2, DTHD1, MRPL1, MAT2B, KBTBD8, CCDC97, LCP1, TRABD, SSTR1, PHACTR4, ICOSLG, ITGAE, IFFO2, BCL2L14, FADD, UQCC4, SPEF2, HES1, RNF144B, ZNF385A, FAM9C, IARS1, INHBA, BARX1, KHDRBS1, ETS2, KCTD4, TESC, N4BP1, CEP85, IFI44L, PDE4D, LYRM1, FES, CWC25, ZCCHC2, SLC67A1, GPR20, RGS12, PRPF38B, DNAJA1, ZNF395, CCDC125, ERMP1, SLC37A2, SRI, SHF, JAK1, PCYOX1L, F2RL3, MYLIP, LRRC25, RCVRN, CCR1, PLA2G4A, RNF212, HMGCL, NPIPB9, PPARGC1B, CHST2, EPSTI1, GATAD2B, PGLYRP1, FBXO42, INPP5D, CCAR1, MAPKAPK3, PLCB1, FAM78A, DBI, ABTB3, VILL, ST6GALNAC4, CPPED1, SERPINB2, ASAH2, RTN4, TMOD2, MAP1LC3A, TP53BP1, NAB2, HS6ST1, CLASP2, RAB8B, SERTAD2, ZNF24, EXOC3, HSPA9, SMNDC1, LAD1, PTPRH, PCSK6, PLAT, ERN1, ELOVL6, SPOCK1, FBXW7, PDCD1, CKLF-CMTM1, ACTN1, IBA57, POMT1, ATRN, C5AR2, HIPK2, TANGO6, GBP4, S100A8, KCNJ15, FOSL2, ANKRD13A, TMBIM4, LY6K, NPIPB6, IQSEC1, PRCD, NABP1, UVRAG, CD101, GTF2E2, CYREN, ZNF808, DCP2, CD55, WDR11, BBX, RREB1, RUFY3, MTHFD1L, SCGB1A1, SMCO4, IL1RN, CREB3L1, CHST15, ARHGAP27, TXNIP, TOLLIP, MARVELD1, ANKH, TNFRSF1A, DLX4, NSUN7, NFE2L3, CEACAM6, VAMP4, CAPZB, DHX40, PTP4A3, PCGF5, RALBP1, FOSB, AGAP5, GTF3C6, APBB3, CHN2, SLC17A5, KCNA2, MCM6, UGCG, FOXN2, SUSD1, AKR1C4, FNDC1, ABR, PPM1K, RIN3, FLRT2, CCZ1, TEX44, TLCD3A, SNX27, ETHE1, UNC13A, SYT6, CSK, MTSS1, KCNA3, GBP1, MAP3K8, KCNIP2, ATP6V0D2, RGS1, CD28, NCOR2, PRLR, HAPSTR1, BCLAF1, MATK, STX5, VSNL1, RFT1, KLF2, CD80, SEPHS2, CCL26, SV2B, EDC3, CYB5R1, H2BC9, PHOX2A, ATXN2L, LGMN, MAF, ATG7, ZDHHC20, EMILIN2, TXNRD2, MITF, STARD4, CAB39, GALNT12, MAFA, SNN, RBSN, UBE2D1, AK2, HDGF, CPQ, RYBP, VDR, TRIM39, CXCL8, GNB4, RPL26L1, UTY, ACOT12, EXOSC3, PRRC2C, OLIG2, SAXO6, FUS, IFNW1, ALDH1A1, MPRIP, DPAGT1, RBMS2, ARHGAP15, USP36, TOMM6, XYLT1, CMTM7, TOP1MT, FNDC3B, PBX3, TMCC1, NRBF2, NAA15, PRELID3B, USP48, CSGALNACT1, TRERF1, DGKE, SLAMF7, IQCN, WAS, ATG16L1, ADAM17, XCR1, VTI1B, SDS, CRIM1, SSR3, DIPK1A, TFRC, LAMP5, HMOX1, ARG1, ANO6, SH3KBP1, ATR, TMEM89, SOAT1, GPR160, IL31RA, STK24, RASSF2, RHBDF2, EGLN3, VAT1, CHRNA9, TAS2R40, RNASEH2C, DIAPH2, IER2, ALPK1, HOMER3, LRIG2, CACNG1, TBC1D9, ZFAND5, RBM47, AZI2, CBX7, SUFU, RFTN1, DOK2, PLEKHG3, MAIP1, CCR7, HM13, HTRA3, ITPR1, LRRC27, SUPT4H1, MS4A7, APOBEC4, CRYL1, MSANTD1, CREBL2, PYGB, OTX1, DGKD, SEC22B, PLD1, GBP3, DPEP2NB, GTPBP4, ZNF737, HIVEP1, CRKL, CYP1A1, REPIN1, OSM, FAM124A, INHBB, MFAP3L, TPD52, SEC24D, NEU4, EPOR, CFAP73, LYZL2, RPIA, RPE65, LCOR, PGS1, AHRR, CNDP2, GALC, SHB, TRPT1, ZXDA, SIRAL2, MANBA, ATAD2B, THY1, RGS10, TTC9, SIRPA, EIF3H, TM9SF3, PRUNE2, SLC25A39, PRDM1, FEZ2, RUNX2, TCN2, ALOX15B, TNIP1, HTR7, THADA, FYCO1, ST3GAL5, SPRED1, S100Z, CAMTA1, LPIN2, APMAP, PRDM14, NBPF15, BCL6, PI4K2B, TLR7, EFCAB5, SSH1, ZNF396, JADE2, ZNF469, ERV3-1, CTTNBP2NL, NLRP12, GALNT5, YY1, IPCEF1, MN1, PIM2, LMAN2, ABCD3, THOC6, MEF2D, UBE2E1, CXCL2, MEF2A, MPZL1, UGGT1, NBPF9, CLCN4, ZNF282, NTM, IRAG1, DCBLD1, BLVRB, DLST, NFATC2, SLC38A1, SECTM1, PI3, SLC31A2, TENT2, TM4SF18, ZEB1, RASSF5, CATSPERB, CARD10, DAO, SIPA1L1, ACBD4, CD274, EDEM3, ELF2, SAMTOR, IL2RA, P2RY13, CDKAL1, XIAP, DPYSL3, FAM241A, WIPI2, IL36R, TNIP2, WNT11, PRKCB, MYOZ2, ERICH2, PEAK3, CTSL, ZC3H18, NCEH1, HMOX2, DUSP3, UCP3, TACC1, TAAR6, TAPBP, CYB5D2, ATRNL1, MROH1, PLA1A, INPP4A, GDF15, TMEM177, TMEM8B, ITGA6, VPS37B, EPGN, MPND, MYH9, AP1S3, NAT16, IRF1, SRSF11, ARL4C, EIF1AY, SLC7A7, DYNLT2, POLR1F, SAMSN1, MPEG1, DYSF, CARD18, SANBR, SLC25A19, MMP25, KIF14, SEC31A, UNC50, BPIFB1, CYP2R1, TMCC3, TCP11L1, CELF6, FHAD1, TFDP1, SEC22A, SULT1E1, PLEC, DEPDC7, PFDN1, PAG1, RAB44, DAGLA, TMEM170B, CYP1B1, GRAMD4, CYRIA, SPECC1, CYP26B1, C10orf105, PGPEP1, CDKN1A, ADAP1, PTH2R, RAPGEF1, MYOF, SLC71A1, MRTFA, APOL3, IL18BP, ARMH3, PDE4B, GPR68, RPS4Y2, MCM7, GCLC, RAPGEF6, SCAMP2, PSTPIP2, OTP, NQO2, MTHFD2L, IRS2, RBPJ, LPAR6, CDC42EP4, MTHFS, PRR16, AGRN, FABP7, PDP1, BDKRB2, ADAMTS10, PTGES, CD200R1, GPR171, ZNG1B, FABP6, ATF7IP, TSPYL5, ITGA8, SIGLEC14, NEUROG2, GAD1, GNG2, NEUROD4, C4orf33, ADORA2B, ACTL7B, STAU2, LHX9, GYG1, CEP295, LRP5, TEX46, CLIC4, MBNL1, PREP, URAD, RBBP6, NFKB1, CSGALNACT2, DDX47, FBH1, FIGNL1, SLC36A1, SPAG1, MLNR, STAT5B, BCL11A, OXR1, LCTL, ZFY, DLGAP1, PHLDA1, NIBAN2, SPINK14, TGFBR2, KLF9, PMAIP1, ZNF780A, GTF2I, BPI, GTF2B, TCN1, RNF166, CAMKK1, CCNE2, PLCXD1, CUX1, CTTNBP2, PSEN2, DDB2, DEPTOR, KRT80, SMG6, GLT1D1, ENG, GRAMD1A, FAHD2B, CHRAC1, KCNK5, CACNG6, PDGFB, NMI, LRTM2, FBXW2, FXYD5, NR2F2, CSTA, RMC1, ASMTL, CCL24, ZNF775, BCL2, NR3C1, TPD52L1, BTN2A2, CD93, IGLL5, NOP53, HOXA5, WBP1, LRGUK, SLC39A10, INF2, NFKBIZ, SH2D7, FLYWCH1, TLE4, AVPI1, SLC35A5, PPP1R12B, HUWE1, USE1, BCAS1, SLC23A2, LHX4, SNX1, DCP1A, KAT2B, PIGA, FLOT2, PHAF1, MRPL15, BATF, GASK1A, SEMA4C, CKAP4, RASGRF1, TMC1, ENPEP, CXXC5, SMAD2, MAD1L1, SACK1C, CXCL6, SLC51A, NOD1, PIK3R1, IL32, PRRC2A, CXCL1, CDCA7L, IL10, RAB11FIP4, ZNF331, HPCAL1, LAMP3, SLC2A14, MPZL3, CCDC197, LMNB1, FOXN3, ATG10, NNMT, ETV6, RGS14, TIPARP, EIF3G, TLR9, GPAT3, PNRC1, FAM110A, HLA-B, THAP4, UBR3, CREB1, ELF1, DNAJA4, TMEM230, CPLX2, HNRNPLL, ARHGAP4, SCARB1, SYNJ2, KCNJ11, CPLX3, NFE2, RNF135, COPS7B, RPGRIP1, ATP10B, SRPK2, SIK3, RIBC2, HSD17B2, ZBTB38, CCL4L2, FURIN, SH3BGRL3, CALM3, ADK, H1-8, S100PBP, CDC42SE1, ECE1, ITGB8, HSD17B3, ARPP19, MCTP1, SLC45A4, TNFAIP3, MRPS31, ADRB2, FUT7, ST14, SCN2B, TNFAIP6, SEMA6B, GNA11, GPC4, TGM6, CCND2, OVOL1, GMDS, EIF5A, ELK3, RBM14, NRG4, KL, ITPKC, TBC1D30, TGM5, H3-5, NLRP3, ZFX, TNFRSF10A, PHOSPHO1, HIVEP3, LYRM4, ABL2, FGD3, ZNF704, FMNL3, SLC25A45, OR10G7, THAP1, RNF145, EPB41L1, NDUFA12, GPR137B, RPS6KC1, ZNF726, SNRNP48, SMARCD3, AIFM2, HNRNPL, SPIN4, TBL1X, ALDH3B1, WNT5B, MYO18A, LAMB4, POTEB3, GFOD1, SH3TC1, BCL3, NAV2, NFATC4, ASAP2, KIAA0930, SEMA4B, ADCY7, RPS27A, SETX, RNF130, SLC8A1, SP3, ARHGAP45, SGSH, TFG, KNDC1, PRAM1, KBTBD7, CDC42SE2, MIA3, FCRLB, PCDH8, SLC15A4, SGPP2, GRIN1, ANKRD33, PSMB7, BOLA3, AIFM1, PSMG1, SPACA1, ST6GALNAC2, MAP3K13, ZNF398, CD58, HLA-DRB1, KLF10, SEPTIN9, TRIOBP, NLRC5, FBRSL1, RETREG1, CELF1, PRDM10, FILIP1L, MAP3K7, ZNF143, TMEM45A, TLR8, SRGN, ADO, CNOT6L, PTGR2, KCNJ2, ARID3A, GNAQ, ABCC3, CD9, FEM1B, SLC1A4, SLC25A10, GPRC5C, RASSF3, SLC25A24, ALAS1, SIN3B, CD180, LGSN, ZFYVE9, MGAT4A, JARID2, ID3, LTF, ABCF2, SNAI3, ATP13A5, MCFD2, FEM1C, HMGB2, ITM2C, PHF20, LYPD3, PYGL, MEF2C, RCSD1, HBS1L, CRYGA, SLC16A10, DOCK4, DNAAF9, NBN, ROCK2, ZCCHC4, GPR88, ANKLE1, NAV1, UBAP1, TMEM61, ABCA7, UBE2W, PNMA8B, OPHN1, KANK1, DNAJC3, EIF1, ARL6, BANP, PILRA, RNF24, TCAF2, PARL, DGUOK, PUS10, PPP6R3, SIRPD, GAPDH, TUBB4B, RAD18, PRRG4, NUAK1, RXFP2, CD248, ATP2C2, THSD7A, PLAAT2, DDX3Y, ATP1A1, PLAC8, CMTM3, KIF5C, PLCB4, LTBP4, TBC1D9B, GARIN4, CD24, SGMS1, TBC1D24, FUCA1, CLEC10A, ACOT2, LSR, ENPP2, MYO5C, ACBD6, HCAR1, HNRNPC, SP100, FCMR, RAD23A, FBXO9, ATRX, VGF, AIM2, SPNS2, CALCRL, DDIT4, PHLDB1, TTC5, SEMA4A, WASHC2C, SAV1, HS3ST1, DNAJC5B, ACP6, GOLGA7, MAGEB16, MUCL1, SMYD2, B3GALNT1, SIK1, RTF2, CDYL2, JAK2, KCNJ16, POMGNT2, RNGTT, CDK5RAP2, STON2, ZNF846, SDHD, SPRY2, PLIN4, TNS4, RCBTB2, HOXB4, SMOX, TNF
Column: 41375_2024_2511_MOESM3_ESM.csv--Nearest_Ensembl

Paper: PMC11879862 (part 1 of 2)
